Source: Rummagene, which extracts columns of genes from supplementary tables. Genes are given as human symbols even where the study used another organism, and not in the table's order.

Genes (10): ASAH2, BRI3BP, EDIL3, INHBB, MGAT1, OCA2, RASD2, SLC25A27, SYT8, TSPAN9
Column: 12943_2022_Article_1631.nxml--Gene
Caption: In addition, PCA results showed that no stray samples appeared in any toxicity (Fig. S**2**)  The SNPs associated with acute radiotherapy toxicity in nasopharyngeal carcinoma patientsP valueINHBBMGAT1SYT8BRI3BPEDIL3SLC25A27TSPAN9ASAH2RASD2

Paper: PMC9400233
